Paper: PMC7027132
Gene lists read by software from the paper's tables and supplementary files (Rummagene). Names were converted to human gene symbols, whatever the organism studied; row order is not kept.

Column: etm-19-03-1605.nxml--Target
Caption: and prostate cancer, and its corresponding target genes and their functions, are presented in **Table II**  Expression of microRNA-20a in specific tumorsCELF2RUNX1PDCD6LRIG1EGR2ATG7NPAS2FBXL5, BTG3Rab27BCYLDPTENNFKBIBTIMP2, ATG7UBE2CFBXO31LIMK1MICA/BABL2SMAD7RUNX3HMGA2MAPK1BECN1, ATG16L1, SQSTM1MICA/B, NKG2DLRB1CC1/FIP200TAK1SDC2Cyclin D1KIF26B
Genes (20): ABL2 ATG7 CELF2 CYLD EGR2 FBXO31 HMGA2 KIF26B LIMK1 LRIG1 MAPK1 NFKBIB NPAS2 PDCD6 PTEN RUNX1 RUNX3 SDC2 SMAD7 UBE2C
